Paper: PMC12184506
Gene lists read by software from the paper's tables and supplementary files (Rummagene). Names were converted to human gene symbols, whatever the organism studied; row order is not kept.

Column: pnas.2416046122.sapp.pdf-32-HK2
Genes (11): LDHB H2BC21 PFKP PFKL GAPDH PKM PDP1 PFKM YTHDF2 LDHA VEGFA
